Gene lists read by software from the paper's tables and supplementary files (Rummagene). Names were converted to human gene symbols, whatever the organism studied; row order is not kept.

Genes (68): CCDC50, COL1A1, GJB2, ATF2, GJA1, DLX5, EDNRA, EYA1, ERCC2, COL11A1, FAS, FGFR3, BSND, FGF8, CDKN1B, F5, BCS1L, EYA4, DSPP, F2, CRYM, ATP6V1B1, EDNRB, CDH23, DLX1, ACTG1, BDNF, FGF3, BMP5, COL9A3, GJA4, CLDN14, GJB5, BMP4, COL1A2, ESPN, GJB4, CLRN1, GATA3, COL4A3, GSDME, DIAPH1, COCH, ESRRB, ATP2B2, FGFR2, ERCC3, WHRN, ATOH1, APAF1, EDN3, AXIN1, DMD, ALDH1A2, PJVK, ACTB, GJB1, CSF1, ECE1, CAT, EDN1, COL2A1, CACNG2, FOXI1, DLX2, COL11A2, CATSPER2, GJB3
Column: 13023_2014_167_MOESM1_ESM.docx-0-Gene

Genes (67): MAFB, MYO7A, MTHFR, MITF, MYH9, GSTP1, GJB6, HSPG2, MYO1A, MBP, MTAP, MOS, MARVELD2, MPV17, MYO1C, OTOR, LHX3, PAX3, ITGA3, OTOF, PAX5, GLI2, NDP, MYO1F, MYO3A, HAPLN1, PCDH15, OTX2, LHFPL5, PAX9, ITGA1, OTOA, HOXB1, MYH14, HOXA1, HOXB2, LRTOMT, GRID1, ITGA8, PAX2, KCNE1, LAMA2, MPZ, KCNJ10, JAG1, MSX2, NEUROG1, HMX3, KCNQ4, NR2F1, LMX1A, MYO15A, KIT, NF2, GLI3, ADGRV1, GSC, MSX1, MYO6, TP73, HMX2, NTF3, JAG2, NTN1, HOXA2, GRHL2, OTX1
Column: 13023_2014_167_MOESM1_ESM.docx-0-Gene_1

Genes (64): RELN, TMC1, TNC, TUB, RORA, NR4A2, TMPRSS3, SLC12A2, BLOC1S6, UCN, SLC4A11, SLC30A4, RARA, TYRP1, SOX10, RARB, SLC26A4, PMP22, USH1C, SOD1, SNAP25, TBL1X, GRHL2, TRMU, PRRX2, SLC9A1, SPINK5, POU1F1, PLAT, TMPRSS5, TFAP2A, TGFB2, USH2A, THRB, TYR, TECTA, USH1G, POU4F1, SOX2, STRC, SLC17A8, TYMP, SLC26A5, TIMM8A, RDX, PRODH, PON1, POU4F3, WFS1, THRA, SERPINE1, POU3F4, SOD2, RARG, PHEX, PRRX1, TSHR, TCF21, PON2, PDZD7, TMIE, TGFA, TRIOBP, PROP1
Column: 13023_2014_167_MOESM1_ESM.docx-0-Gene_2

Paper: PMC4243193
